Paper: PMC6813453
Source: Rummagene, which extracts columns of genes from supplementary tables. Genes are given as human symbols even where the study used another organism, and not in the table's order.

Column: MBO3-8-e890.nxml--Methods
Genes (11): CA10, CA11, CA12, CA2, CA3, CA4, CA5A, CA6, CA7, CA8, CA9
